Paper: PMC11531182
Gene lists read by software from the paper's tables and supplementary files (Rummagene). Names were converted to human gene symbols, whatever the organism studied; row order is not kept.

Column: 13148_2024_1765_MOESM2_ESM.csv--Gene_consolidated
Genes (25): POLE3, HECTD4, TTC7B, TNFSF11, GABBR2, MAGEF1, TTC27, PADI2, ZNF783, COL23A1, ALKBH3, AACS, ZFPM1, UHMK1, BORCS6, RPAP2, NEUROD4, DPP9, MAP1S, SNX9, TLE2, SAMTOR, SESTD1, ACVR2B, FANK1

Column: 13148_2024_1765_MOESM2_ESM.csv--UCSC_RefGene_Name
Genes (21): BORCS6, PADI2, DPP9, SAMTOR, FANK1, HECTD4, ALKBH3, AACS, TTC27, TLE2, NEUROD4, ZFPM1, SNX9, COL23A1, TTC7B, SESTD1, UHMK1, ZNF783, RPAP2, GABBR2, MAP1S
